Paper: PMC8069565
Source: Rummagene, which extracts columns of genes from supplementary tables. Genes are given as human symbols even where the study used another organism, and not in the table's order.

Column: polymers-13-01250.nxml--Parameters
Genes (6): MSH5, PRB3, C6orf47, BAG6, CLIC1, GPANK1
